Paper: PMC8979909 (part 1 of 2)
Gene lists read by software from the paper's tables and supplementary files (Rummagene). Names were converted to human gene symbols, whatever the organism studied; row order is not kept.

Column: 13353_2022_Article_690.nxml--Unnamed_0
Caption: expressed in MCF7 and T47D activates cell proliferation and anchorage-independent growth (Tang et al. **2**)  Differences in expression (FC) of genes participating in three major branches of TGFα-EGFR signaling in cell line constructs with low versus high expression of WWOX after 24-h estradiol treatmentTGFAEGFRPLCG1PLCG2PRKCAGRB2SOS1SOS2KRASNRASARAFBRAFRAF1MAP2K1MAP2K2MAPK1MAPK3ELK1PIK3CAPIK3CBPIK3CDAKT1AKT2AKT3MTOR
Genes (25): AKT1, AKT2, AKT3, ARAF, BRAF, EGFR, ELK1, GRB2, KRAS, MAP2K1, MAP2K2, MAPK1, MAPK3, MTOR, NRAS, PIK3CA, PIK3CB, PIK3CD, PLCG1, PLCG2, PRKCA, RAF1, SOS1, SOS2, TGFA

Column: 13353_2022_690_MOESM1_ESM.xlsx-ESR1_targets-genes
Caption: after WWOX upregulation, most significant changes were observed in adhesive properties to collagen I (**1**)  Supplementary file1 (XLSX 3174 KB)
Genes (1540): AAK1, AAMP, AANAT, AARS2, ABAT, ABCA12, ABCA3, ABCB8, ABCC11, ABCC5, ABCD1, ABCG1, ABHD11, ABHD16B, ACAD8, ACBD5, ACER2, ACKR2, ACOT9, ACP6, ACSF3, ACTN1, ACVR1C, ADAMTS8, ADAMTSL5, ADARB1, ADAT3, ADCY10, ADGRF1, ADGRG1, ADHFE1, ADK, AFAP1, AFF1, AGPAT2, AGPS, AGR2, AGR3, AHDC1, AHNAK, AHNAK2, AIFM2, AK3, AKAP1, AKAP8, AKNA, AKR1D1, ALDH18A1, ALDH3A1, ALDH3A2, ALDH3B1, ALDH3B2, ALKBH4, ALPI, ALPP, ALS2CL, AMOTL2, AMZ1, ANAPC13, ANGPTL4, ANKRD1, ANKRD12, ANKRD2, ANKRD30BL, ANKRD40, ANKRD40CL, ANKS6, ANTKMT, ANXA1, ANXA11, ANXA2, ANXA3, ANXA6, ANXA9, AOC3, AP2M1, AP3M1, APBA2, APLF, APOA1, APPL1, APRT, AQP5, ARFGEF1, ARFGEF2, ARFGEF3, ARFRP1, ARHGAP23, ARHGAP32, ARHGAP35, ARHGAP40, ARHGAP45, ARHGEF19, ARHGEF37, ARHGEF38, ARID3A, ARID5A, ARL14, ARL3, ARPC1B, ARRB1, ARRDC1, ART4, ASB1, ASB13, ASS1, ATF1, ATG16L1, ATG4D, ATP10A, ATP13A2, ATP1A1, ATP8B2, AZI2, B3GALNT2, B3GALT4, B3GNT3, B3GNT6, B4GALT5, BAD, BAIAP2L1, BANP, BATF, BAZ2B, BBOF1, BCAM, BCAP29, BCAP31, BCAS1, BCL3, BCL6, BCR, BFSP1, BHLHE40, BICC1, BICD2, BIRC5, BLNK, BLVRB, BMF, BMS1, BNC1, BNC2, BOC, BOLA1, BOP1, BRD3, BRI3BP, BSG, BTBD17, BTBD18, BTBD19, BTG4, C1QL1, C1QTNF3, C1QTNF6, C5AR2, CA12, CABIN1, CABLES2, CACHD1, CADPS2, CALCOCO1, CALM2, CAND1, CANT1, CAP2, CAPN10, CAPN15, CAPN2, CAPN8, CAPN9, CAPS, CARD10, CASP4, CASP7, CASTOR1, CATIP, CATSPER3, CAVIN2, CBLC, CCDC146, CCDC159, CCDC191, CCDC33, CCDC34, CCDC57, CCDC74B, CCDC88C, CCL15, CCL28, CCN2, CCN5, CCND1, CCNO, CCNP, CD46, CD55, CD82, CD9, CDC14A, CDCA3, CDCA7, CDCA7L, CDH1, CDH18, CDH2, CDK12, CDK17, CDK18, CDK5, CDS1, CEBPE, CELF1, CELSR1, CENPT, CENPV, CEP135, CEP63, CERS1, CES2, CETN3, CFAP45, CFD, CGN, CHD9, CHDH, CHMP4B, CHPT1, CHRNE, CHST15, CHURC1, CHURC1-FNTB, CIAO2B, CIB4, CIC, CILP, CIMAP1A, CIPC, CISD3, CITED2, CKB, CKS1B, CKS2, CLASP2, CLCF1, CLDN16, CLDN25, CLDN4, CLDND1, CLEC16A, CLN8, CLP1, CLPSL1, CLPSL2, CLSTN3, CLTB, CLUH, CMPK1, CMTM2, CNDP2, CNOT11, COL12A1, COL14A1, COL9A2, COLEC12, COPS7B, COQ2, COX4I1, COX7C, CP, CPA4, CPEB3, CPM, CPT1B, CPXM1, CRIP2, CRKL, CRPPA, CRTC1, CRTC2, CRYAA, CRYGC, CSDE1, CSRNP2, CSRP3, CST6, CSTB, CTBP2, CTDP1, CTDSP1, CTSD, CUEDC1, CXCL17, CXXC5, CYB561, CYB561D2, CYB5D1, CYFIP2, CYP1A1, CYP1B1, CYP2B6, CYP2R1, CYP51A1, CYTH3, D2HGDH, DACT2, DAP3, DAPK2, DBR1, DCAF10, DCAF6, DCAKD, DCBLD1, DCLK2, DCUN1D3, DCUN1D5, DDAH1, DDAH2, DDIT4, DDO, DDX23, DDX3X, DDX47, DDX51, DECR1, DERL1, DGAT1, DHCR24, DHFR2, DHRS3, DHRSX, DHX8, DIAPH3, DIP2C, DKKL1, DMRT2, DNAI4, DNAJA2, DNAJC5B, DNAL4, DNMBP, DOK2, DOK7, DOP1A, DRC10, DSN1, DSTN, DTD2, DTWD1, DUSP23, DUSP6, E2F2, E2F8, E4F1, EBAG9, ECH1, ECI1, ECSIT, EDN1, EDN2, EEA1, EEF2K, EEF2KMT, EEIG1, EFCAB14, EHBP1L1, EHD1, EHD4, EIF2B5, EIF3A, EIF4B, EIF4E2, ELANE, ELF3, ELOVL2, ELP3, EMC10, EMC8, EMP1, ENAH, ENG, ENGASE, ENKUR, ENO1, ENTPD5, ENTPD8, EPC2, EPCAM, EPHB2, EPN3, EPS8L1, EPS8L2, EQTN, ERBB2, ERI3, ERN1, ERRFI1, ESD, ESPN, ESRP2, ETFDH, ETNK2, EVI2A, EVI5, EXD3, EXO5, EYA4, FABP3, FADD, FAHD1, FAM20C, FAM227B, FAM25A, FAM25C, FAM25G, FAM3B, FAM81A, FAT2, FBLN1, FBP1, FBXL16, FBXL19, FBXL3, FBXO34, FBXO4, FBXO48, FBXW11, FCGBP, FEM1A, FFAR4, FGF18, FGF19, FGF22, FGF9, FKBP10, FKBP14, FKBP4, FLCN, FLNA, FMN1, FOXK1, FOXN1, FOXS1, FREM2, FRRS1, FSTL3, FTCDNL1, FTO, FUNDC1, FUNDC2, FUT3, FUT4, FUT8, FZD5, G0S2, GAA, GABARAP, GADD45GIP1, GAL3ST2, GAL3ST3, GALNS, GALNT7, GAMT, GAPDH, GARIN5A, GAS2L1, GAS6, GASK1A, GATB, GATC, GBE1, GBP5, GCHFR, GCLM, GCN1, GCNT1, GCNT2, GCOM1, GDA, GDF1, GDPD1, GEMIN7, GGA1, GGT1, GGT6, GIPC1, GLCCI1, GLI3, GNAS, GNB1L, GNB4, GNMT, GNPNAT1, GNPTG, GOLGA4, GPKOW, GPR108, GPR137, GPR153, GPR39, GPR83, GPRC5C, GPRIN1, GPSM1, GPT, GPT2, GREB1, GRHL1, GRHL3, GRINA, GRK4, GSC2, GSE1, GSK3A, GSN, GSPT1, GSTP1, GSTZ1, GTF2F1, GTF2IRD1, GTPBP2, GUCA2A, GUCA2B, GYPA, GYPC, H1-10, H3-3A, H3-4, H4C2, HAGH, HAUS8, HAVCR2, HBA2, HCN2, HDAC7, HEATR6, HEBP2, HERC5, HES1, HES2, HES3, HES4, HHIP, HIVEP2, HMBOX1, HMGXB3, HMOX2, HNRNPH3, HOGA1, HOMER2, HOXA7, HOXB4, HOXB5, HOXB7, HOXC10, HPN, HR, HSD11B1L, HSD17B1, HSD17B4, HSF1, HSPB1, HSPB8, HSPB9, HUS1, HUWE1, HYCC1, ICOSLG, ID1, ID4, IER3, IER5L, IFRD1, IFRD2, IFT20, IFT81, IGFBP2, IGFN1, IKBKG, IKZF2, IL15, IL17RB, IL19, IL1R2, IL20, IL24, IL27, IL6ST, INPP5A, INPP5F, INTS10, INTS5, INTS9, IP6K3, IPPK, IQCE, IQCN, ISYNA1, ITGB2, ITGB6, ITGB8, ITPK1, ITPR1, ITSN2, IVL, JAK1, JAZF1, JDP2, JPH2, JUND, KALRN, KANK2, KAT2A, KAT6B, KBTBD4, KBTBD6, KCNA2, KCNC4, KCNE3, KCNF1, KCNH8, KCNIP4, KCNJ1, KCNJ5, KCNK15, KCNK6, KCNQ5, KCTD11, KCTD15, KCTD18, KCTD20, KCTD6, KDM4B, KEAP1, KIF21A, KLC1, KLF10, KLF13, KLF15, KLF6, KLF9, KLHDC7A, KLHDC8A, KLHL21, KLHL33, KLK13, KLRC2, KLRC3, KLRF2, KMT2D, KRT13, KRT18, KRT23, KRT4, KRT73, KRT8, KRT80, KRTAP1-5, KRTAP10-4, KRTAP2-1, KRTAP2-2, KRTAP3-1, KRTAP3-2, KRTAP4-7, KRTAP4-8, KRTAP4-9, LAMA5, LAMB3, LAMC1, LAMTOR2, LARGE2, LARP4, LARS2, LASP1, LATS1, LCA5L, LCN12, LCN2, LCN8, LDB1, LDB3, LDLRAD3, LETM1, LGI1, LHCGR, LHX4, LITAF, LMBR1, LMCD1, LMX1B, LOC728392, LONRF2, LOX, LOXL4, LPAR1, LPCAT3, LPIN1, LPIN2, LRATD2, LRFN3, LRG1, LRP6, LRRC10B, LRRC15, LRRC17, LRRC31, LRRC52, LRRC58, LRRC8B, LRSAM1, LRTOMT, LRWD1, LSM14A, LTBP3, LTBR, LUC7L, LY6E, LYPLAL1, LYRM1, LYRM9, LYSMD1, LZTS3, MACC1, MAD2L1BP, MAF1, MAFA, MAGEA11, MALL, MALSU1, MAMSTR, MAN2C1, MANEAL, MAP2K7, MAP3K12, MAP3K8, MAP6D1, MAPK13, MAPK9, MARCHF5, MARVELD2, MAST2, MAT1A, MAT2A, MAU2, MB, MCAT, MCEE, MCF2L, MCM8, MCRIP2, MCTS2, MDM2, ME3, MED13L, MED4, MEF2A, MEOX1, METAP1D, METRNL, MFGE8, MFSD12, MFSD2A, MGP, MIB2, MICAL2, MICOS10, MICOS10-NBL1, MID1, MIDEAS, MIEF2, MIEN1, MIER1, MIGA1, MINDY1, MIOS, MISP, MLLT6, MLPH, MLXIPL, MMRN2, MN1, MNT, MOB1A, MOB2, MPC1, MPC2, MPHOSPH10, MPST, MRPL24, MRPS26, MS4A15, MS4A7, MS4A8, MSMB, MSMO1, MT1B, MT2A, MTDH, MTG1, MTHFD1L, MTMR4, MTSS2, MUC1, MUC2, MUC5B, MXD3, MXRA5, MYB, MYBPC2, MYEOV, MYL6, MYL6B, MYLIP, MYO10, MYO18A, MYO9B, MYOF, MYOG, MYOT, MYZAP, NAA15, NAA38, NAALADL2, NAB2, NADSYN1, NAIP, NAP1L4, NAT14, NAT8, NBN, NBPF1, NBR1, NCALD, NCCRP1, NCMAP, NCOA4, NDC1, NDST1, NDUFC1, NDUFS3, NDUFV2, NECAB3, NECTIN2, NEDD9, NEFH, NEGR1, NEK6, NEURL3, NFKB1, NFKBIA, NHLRC4, NIPAL3, NIPSNAP2, NIT1, NMRAL1, NMT1, NNT, NOAZFP, NOC4L, NOMO1, NOMO2, NOMO3, NOP14, NOTCH1, NOTUM, NOXA1, NPAS4, NPR3, NPRL2, NR1I3, NR2F6, NR4A3, NRAP, NRARP, NRCAM, NRDE2, NRG4, NRIP1, NRP1, NRP2, NSUN3, NT5C2, NT5DC3, NTAN1, NTHL1, NUAK1, NUBP2, NUCB1, NUDT14, NUDT3, NUMA1, NUTF2, NWD1, NXNL2, NYX, OBP2B, OCA2, OLFML2A, OLFML3, OLIG1, OLR1, OPHN1, OR13C2, OR2F2, OR5AP2, ORC6, ORMDL3, OTUD1, OVOL2, P2RX7, P4HA2, PA2G4, PABPC1, PADI3, PALMD, PANK4, PARL, PARP4, PARVA, PATJ, PBLD, PCBD2, PCDH1, PCM1, PCYT1A, PCYT2, PDCD10, PDCD6IP, PDCL3, PDE6B, PDE7A, PDF, PDLIM1, PDZD4, PDZK1, PEDS1, PEDS1-UBE2V1, PEMT, PERM1, PERP, PFDN2, PGAP3, PGAP4, PGLYRP2, PGPEP1, PGR, PGS1, PHACTR1, PHACTR4, PHF12, PHF13, PHF23, PHGR1, PI16, PIGP, PIKFYVE, PIM3, PIP, PIPOX, PISD, PKD2L2, PKM, PKP1, PKP2, PLA1A, PLA2G6, PLAC1, PLAT, PLCB1, PLCE1, PLD1, PLEC, PLEKHA1, PLEKHA2, PLEKHA8, PLEKHD1, PLEKHG3, PLEKHH1, PLEKHH3, PLEKHJ1, PLIN5, PLS1, PLS3, PLXNB2, PMAIP1, PMEPA1, PMM2, PNKD, PNMT, PNPLA2, PNRC2, POGK, POLI, POLR1G, POLRMT, POMT2, PORCN, POU2F3, PPL, PPM1J, PPM1M, PPP1R12C, PPP1R13L, PPP1R14A, PPP2R1A, PPP4C, PPP4R1, PPRC1, PPT1, PRCC, PRDM10, PRDX6, PRKACA, PRKAG2, PRKCD, PRL, PRPS1, PRR15L, PRR18, PRR35, PRSS22, PRSS27, PRSS37, PRUNE1, PSEN2, PTGDS, PTGR1, PTGR2, PTK6, PTMA, PTP4A2, PTPN13, PTPRF, PTPRO, PTTG1IP, PUM1, PWWP2B, PXK, PXMP4, PXT1, QPRT, QSOX1, QSOX2, QTRT2, RAB18, RAB26, RAB40C, RAB5C, RABL6, RAD23B, RAD54L, RALGAPA2, RALGPS2, RALY, RANBP1, RANBP10, RANBP17, RANGAP1, RAP2A, RAPGEF3, RAPGEF5, RARA, RARRES2, RASA3, RASEF, RASGEF1B, RAVER1, RBBP7, RBBP8NL, RBL2, RBM6, RBMS3, RBP5, RCOR3, RDH13, RDM1, RDX, REEP4, RERG, RFESD, RFX2, RFX4, RGL2, RGL3, RGPD6, RGS10, RGS4, RGS8, RHOBTB3, RHOC, RHOD, RHOF, RHOV, RIGI, RIPK4, RND3, RNF144B, RNF157, RNF19A, RNF223, RNF224, RNH1, ROBO1, ROBO3, RPGRIP1L, RPL12, RPL18A, RPL29, RPL8, RPLP2, RPRM, RPS20, RPS6KL1, RRAS, RSPH14, RSPH4A, RTF2, RTKN, S100A10, S100A11, SACK1B, SACK1E, SAMD9, SCAF1, SCAMP4, SCD, SCGB1D2, SCGB2A1, SCNM1, SCNN1A, SCP2, SCRIB, SDK2, SEC14L1, SEC31A, SEH1L, SEMA3B, SEMA3C, SEPTIN8, SEPTIN9, SERBP1, SERPINA1, SERPINA6, SERPINI1, SERTAD2, SETD2, SETD6, SF3A2, SF3B2, SFMBT1, SFN, SFXN2, SGCA, SGK3, SGMS2, SGO1, SH2B3, SH3BGR, SH3RF2, SHARPIN, SHC1, SHMT1, SHTN1, SIAH2, SIDT2, SIK1, SIPA1L3, SIRT5, SKA1, SKIL, SLC10A3, SLC11A2, SLC17A9, SLC22A5, SLC25A1, SLC25A10, SLC25A24, SLC25A25, SLC25A30, SLC25A36, SLC25A42, SLC25A45, SLC26A1, SLC29A1, SLC33A2, SLC34A2, SLC35F6, SLC37A3, SLC38A9, SLC39A10, SLC43A2, SLC44A1, SLC45A4, SLC46A2, SLC47A2, SLC49A3, SLC4A2, SLC4A7, SLC6A12, SLC6A13, SLC7A1, SLC7A5, SLC7A6, SLC9A8, SLCO4A1, SLFN5, SLIT3, SLITRK4, SLPI, SMG7, SMPD3, SNAI1, SNCG, SNTB1, SNX14, SNX19, SNX9, SP1, SPATA13, SPATA2, SPATA2L, SPC24, SPIB, SPIRE2, SPNS1, SPON1, SPPL2A, SPRY2, SPSB3, SPTBN4, SPTBN5, SRCAP, SRD5A3, SRI, SRMS, SRSF3, SSPN, SSR3, SSTR2, ST3GAL2, ST6GALNAC2, ST8SIA4, ST8SIA6, STARD8, STAT5B, STAU1, STC2, STK25, STKLD1, STPG1, STRADB, STRBP, STS, STX19, STX4, STXBP2, SUGP1, SULT1A2, SULT1C2, SULT2B1, SUMO3, SUPT3H, SURF4, SUSD2, SWT1, SYDE2, SYNDIG1, SYNE4, SYNGR4, SYNJ2, SYT12, SYT17, SYT5, SYT8, TACSTD2, TAGLN2, TANK, TARBP2, TAS1R3, TASOR2, TAX1BP1, TBC1D1, TBC1D26, TBC1D30, TBCA, TBKBP1, TBL1XR1, TBX2, TBX6, TBXA2R, TCAP, TCF7L1, TCFL5, TCIRG1, TDRD5, TDRD9, TEAD2, TECPR1, TES, TEX19, TFAP2C, TFE3, TFF1, TGFA, THAP8, THBS1, THNSL1, THYN1, TIAM2, TIGD1, TIGD6, TIMCC, TIMM13, TINAGL1, TINF2, TIPARP, TJP1, TJP3, TLE1, TLL2, TLN2, TLR6, TMBIM6, TMED4, TMEM11, TMEM120A, TMEM121B, TMEM140, TMEM143, TMEM144, TMEM147, TMEM150A, TMEM178A, TMEM184A, TMEM186, TMEM205, TMEM215, TMEM37, TMEM61, TMPRSS13, TMPRSS4, TMSB4X, TMT1B, TNC, TNFAIP1, TNFRSF12A, TNFRSF18, TNFSF15, TNNC1, TNNI2, TNRC18, TNS2, TNS3, TOMM40, TOR2A, TP53I11, TP53I3, TP53INP2, TPBG, TPCN1, TPD52L1, TPD52L2, TPM1, TPM3, TPPP, TPRA1, TPRG1, TRAF7, TRAK2, TRAPPC2L, TRAPPC3, TRIAP1, TRIM14, TRIM2, TRIM38, TRIM47, TRIP10, TRMT1L, TRMT2A, TRMT6, TRPC4AP, TRPM7, TSC2, TSNAXIP1, TSPAN14, TSR3, TSSC4, TST, TTC3, TTC33, TTC39B, TTC39C, TTC4, TUBA1A, TUBA8, TUBB2B, TULP2, TXNIP, TXNRD1, TYMP, TYW2, UBE2D1, UBE2F, UBE2I, UBE2O, UBE2R2, UBE3D, UBP1, UBQLN4, UCKL1, UGT2B15, UGT2B17, ULK4, UNC13D, UNC93A, UNK, UPF1, UPK3B, URB1, USP2, USP31, USP36, USP40, USP42, USP5, USPL1, UTP3, VCAN, VEPH1, VIPR1, VNN2, VPS11, VPS13D, VPS26C, VPS33A, VPS35, VPS37C, VPS37D, VPS9D1, VWA2, VWA3B, WARS1, WDR25, WDR26, WDR59, WDR62, WDR87, WDR89, WFDC2, WIPI1, WNK1, WNT10A, WTIP, WWC2, WWP1, XPO7, XYLB, YDJC, YIPF1, YPEL2, YRDC, YY1AP1, ZBBX, ZBED1, ZBTB37, ZBTB40, ZBTB41, ZBTB47, ZBTB48, ZBTB5, ZBTB7A, ZBTB7B, ZC2HC1C, ZC3H15, ZCCHC7, ZFAND4, ZFAT, ZFP28, ZFYVE28, ZG16B, ZGPAT, ZIC2, ZKSCAN2, ZMAT3, ZMYND11, ZNF133, ZNF140, ZNF146, ZNF185, ZNF22, ZNF251, ZNF276, ZNF280D, ZNF281, ZNF3, ZNF302, ZNF335, ZNF341, ZNF346, ZNF366, ZNF37A, ZNF436, ZNF44, ZNF441, ZNF443, ZNF474, ZNF485, ZNF491, ZNF513, ZNF532, ZNF552, ZNF565, ZNF567, ZNF571, ZNF579, ZNF581, ZNF583, ZNF592, ZNF598, ZNF599, ZNF605, ZNF621, ZNF629, ZNF641, ZNF644, ZNF669, ZNF749, ZNF786, ZNF787, ZNF799, ZNF823, ZNG1A, ZNG1B, ZNG1E, ZNG1F, ZNRF1, ZSCAN22, ZSCAN31, ZSWIM6

Column: 13353_2022_690_MOESM1_ESM.xlsx-ESR2_targets-genes
Caption: after WWOX upregulation, most significant changes were observed in adhesive properties to collagen I (**1**)  Supplementary file1 (XLSX 3174 KB)
Genes (403): ABAT, ABCC5, ABHD2, ABHD8, ABTB3, ACAD10, ACER3, ACOT4, ACOX3, ADGRE5, ADORA1, AFAP1L2, AGO2, AKAP1, AKR1C2, ANGPTL4, ANK3, ANKRD1, ANKRD13D, ANKRD23, ANKRD33, APMAP, ARHGEF16, ARID4B, ARRB1, ARRDC2, ASPSCR1, ATG16L2, ATP1B1, ATP2C2, ATP6V0A4, ATP6V0E1, ATP6V1C2, ATXN1, B3GALT4, B4GALT1, BACE1, BAG1, BANP, BARD1, BATF, BCAM, BCL2, BCL3, BCL9L, BDKRB2, BICDL2, BMF, BMP7, C1QTNF6, CA12, CALCR, CALML5, CAMK2G, CAP2, CAPN5, CAPN8, CCDC74A, CCDC92, CCN5, CCNP, CCPG1, CD55, CD82, CD9, CDC34, CDH1, CDH10, CDH3, CDK6, CEBPA, CELSR2, CEMIP, CGN, CHD9, CHPT1, CHSY1, CLCF1, CLDN23, CLDN9, CMSS1, CNST, CREBRF, CRISPLD2, CROT, CSRNP1, CSRP1, CTNND2, CTSD, CYB5A, CYP1A1, CYP1B1, CYSRT1, DCAF4, DCDC2, DDX21, DDX47, DENND2C, DENND2D, DEPTOR, DHRS2, DHRS3, DIO1, DIP2C, DLL1, DNAAF1, DNAAF19, DNAJB6, DOCK1, DOCK8, DOK7, DOP1B, DSCAM, EDC3, EDN1, EFHD1, EFNA1, EFR3B, ELF3, ENC1, ENTPD3, ENTPD8, EPHA2, EPS15L1, ERC2, ESR2, FAM174B, FAM234B, FAXDC2, FCAR, FKBP4, FLNB, FLVCR2, FREM2, FUT4, FXR1, FXYD3, GAB2, GALNT16, GDF15, GDPD3, GFRA1, GLA, GNA14, GPR37L1, GPRC5A, GPRC5C, GPSM1, GRAMD1A, GRB10, GREB1, GREB1L, GSTM3, GTF2IRD1, HCAR1, HEG1, HES1, HEY1, HIPK2, HK1, HOMER2, HOXC13, HPDL, HS6ST2, HSPA4, HSPB8, IER2, IER3, IFT122, IGDCC3, IGFBP4, IGFL1, IGSF9, IL17RB, INSIG2, IRF2BPL, IRS1, IRS2, ISG20, ITGA5, JAK2, JPH3, JUNB, KANK1, KCNK1, KCNMA1, KEAP1, KHDC4, KLF9, KLHDC9, KRT13, KRT15, KYNU, LAMC1, LATS2, LCP1, LDHD, LMCD1, LRIG1, LRRC8D, MACF1, MAOA, MARCKS, MB, MB21D2, MBNL2, MBOAT1, MCCC2, METTL2A, MICB, MID1IP1, MIDEAS, MIDN, MITF, MREG, MTCP1, MTRR, MX1, MYB, MYC, MYEOV, MYH9, MYPN, N4BP3, NANS, NAV2, NBEA, NBPF1, NDRG1, NFIC, NHS, NKD2, NOCT, NOP16, NOTCH3, NPAS3, NPNT, NRIP1, NT5C2, NUAK1, OGFR, OPA3, OPRL1, OSBPL7, P2RY6, P3H4, PACSIN1, PALM, PARM1, PCSK6, PCTP, PDLIM1, PDZK1, PFKFB3, PHLDB1, PIAS3, PIAS4, PID1, PIGB, PIP4K2A, PITPNC1, PKIB, PKNOX1, PLAAT3, PLAC1, PLCG2, PLEKHF1, PLEKHF2, PLEKHN1, PLOD2, PLPP3, PNPLA7, PODXL, PPFIBP2, PPL, PPP2R2C, PRKCD, PRKRIP1, PRPS1, PRRT2, PRXL2A, PSTPIP2, PTGER3, PTGES, PTP4A2, PTRH1, QSOX1, RAB15, RAB26, RAB37, RAB4B, RAD54B, RALGDS, RAPGEFL1, RASA3, RASEF, RCAN1, RET, RHOB, RHOBTB3, RHPN2, RIMS3, RIPK4, RNF170, RPL13, RUSC2, S100P, S1PR3, SASH1, SDCBP, SEC14L2, SELENOT, SEMA3B, SEMA3E, SEPTIN9, SERPINA3, SFXN2, SGK1, SGK3, SH3BP4, SHANK2, SHROOM2, SIDT2, SIGIRR, SIK1, SLC16A6, SLC19A1, SLC22A23, SLC29A1, SLC2A1, SLC2A10, SLC37A3, SLC7A5, SLC9A2, SLCO2A1, SLITRK4, SMARCA2, SNX29, SOCS3, SOX13, SOX18, SOX3, SOX9, SPATS2, SPIRE2, SPTBN2, SQSTM1, SRPK1, ST3GAL1, STC2, SULT2B1, SVIL, SYBU, TAX1BP3, TCF12, TDRD1, TFAP2C, TFF1, TGFB2, TGFBRAP1, TGM2, THBS1, TIA1, TIPARP, TLN2, TMEM63A, TMEM79, TNFRSF12A, TNIP1, TNS3, TOM1L2, TOP1, TPD52L1, TRAK1, TSC22D3, TUFT1, UBTD1, UGDH, UNKL, USP10, VAMP5, VASN, VAV2, VPS9D1, VTCN1, VWF, WBP4, WFS1, WIPI1, WNT7B, WSB1, WWC3, WWP2, XBP1, ZBED4, ZCCHC8, ZCWPW1, ZNF217, ZNF365, ZNF385A, ZNF462, ZNF703, ZNF823

Column: 13353_2022_690_MOESM1_ESM.xlsx-ESR1_filtered-genes
Caption: after WWOX upregulation, most significant changes were observed in adhesive properties to collagen I (**1**)  Supplementary file1 (XLSX 3174 KB)
Genes (1034): AAK1, AAMP, AARS2, ABAT, ABCA12, ABCA3, ABCB8, ABCC5, ABCD1, ABCG1, ABHD11, ACAD8, ACBD5, ACER2, ACOT9, ACP6, ACSF3, ACTN1, ADAMTSL5, ADARB1, ADCY10, ADGRF1, ADGRG1, ADK, AFAP1, AFF1, AGPAT2, AGPS, AGR2, AGR3, AHDC1, AHNAK, AHNAK2, AIFM2, AK3, AKAP1, AKAP8, ALDH18A1, ALDH3A2, ALDH3B1, ALDH3B2, ALKBH4, ALPP, ALS2CL, AMOTL2, AMZ1, ANAPC13, ANKRD1, ANKRD12, ANKRD2, ANKRD30BL, ANKRD40, ANKS6, ANXA1, ANXA11, ANXA2, ANXA3, ANXA6, ANXA9, AP2M1, AP3M1, APLF, APPL1, APRT, ARFGEF1, ARFGEF2, ARFGEF3, ARFRP1, ARHGAP32, ARHGAP35, ARHGEF19, ARHGEF37, ARHGEF38, ARID3A, ARID5A, ARL3, ARRB1, ASB1, ASB13, ASS1, ATF1, ATG4D, ATP13A2, ATP1A1, ATP8B2, AZI2, B3GNT3, B4GALT5, BAD, BAIAP2L1, BANP, BATF, BAZ2B, BCAM, BCAP31, BCAS1, BCL3, BCL6, BCR, BFSP1, BHLHE40, BICC1, BICD2, BIRC5, BLNK, BLVRB, BMF, BMS1, BOLA1, BRD3, BRI3BP, BSG, C1QTNF6, C1orf122, C1orf159, C1orf216, C22orf39, C4orf46, C6orf132, C9orf152, CA12, CABIN1, CABLES2, CADPS2, CALCOCO1, CAND1, CANT1, CAP2, CAPN10, CAPN2, CARD10, CASP4, CASP7, CBLC, CCDC159, CCDC34, CCDC57, CCDC88C, CCL28, CCND1, CCNO, CD46, CD55, CD82, CD9, CDCA3, CDCA7, CDCA7L, CDH1, CDH18, CDK12, CDK17, CDK18, CDK5, CDS1, CELF1, CELSR1, CENPT, CENPV, CEP135, CEP63, CES2, CETN3, CGN, CHD9, CHDH, CHMP4B, CHPT1, CHST15, CHURC1, CIC, CISD3, CITED2, CKB, CKS1B, CKS2, CLASP2, CLCF1, CLDN4, CLDND1, CLEC16A, CLP1, CLPSL2, CLSTN3, CLTB, CLUH, CMPK1, CNDP2, CNOT11, COL12A1, COL9A2, COLEC12, COPS7B, COQ2, COX4I1, COX7C, CPA4, CRIP2, CRKL, CRTC1, CRTC2, CSDE1, CSRNP2, CST6, CSTB, CTBP2, CTDSP1, CUEDC1, CXCL17, CXXC5, CXorf38, CYB561, CYB5D1, CYFIP2, CYP1B1, CYP2R1, CYTH3, D2HGDH, DAP3, DAPK2, DBR1, DCAF10, DCAF6, DCAKD, DCBLD1, DCUN1D5, DDAH1, DDIT4, DDX23, DDX3X, DDX51, DECR1, DERL1, DHCR24, DHRS3, DHX8, DIAPH3, DIP2C, DNAJA2, DNMBP, DRC10, DSN1, DSTN, DTWD1, DUSP23, DUSP6, E2F8, E4F1, EBAG9, ECI1, ECSIT, EDN1, EEA1, EEF2KMT, EEIG1, EFCAB14, EHBP1L1, EHD1, EHD4, EIF2B5, EIF3A, EIF4B, EIF4E2, ELF3, ELOVL2, ELP3, EMC10, EMC8, EMP1, ENAH, ENGASE, ENO1, ENTPD5, EPC2, EPCAM, EPHB2, EPN3, EPS8L2, ERBB2, ERI3, ERN1, ERRFI1, ESD, ESPN, ESRP2, ETFDH, ETNK2, EVI2A, EVI5, EXD3, EXO5, FABP3, FADD, FAHD1, FAM20C, FAM227B, FAM3B, FBLN1, FBP1, FBXL16, FBXL19, FBXL3, FBXO34, FBXO4, FBXO48, FBXW11, FEM1A, FKBP10, FKBP14, FKBP4, FLNA, FMN1, FOXK1, FREM2, FRRS1, FSTL3, FTCDNL1, FTO, FUNDC1, FUNDC2, FUT3, FUT8, G0S2, GAA, GADD45GIP1, GALNS, GALNT7, GAMT, GAPDH, GAS2L1, GAS6, GATB, GBE1, GCHFR, GCLM, GCNT1, GDPD1, GGA1, GGT6, GIPC1, GLCCI1, GLI3, GNAS, GNB4, GNPNAT1, GNPTG, GOLGA4, GPKOW, GPR108, GPR137, GPR153, GPR39, GPRC5C, GPRIN1, GPSM1, GPT2, GREB1, GRHL1, GRINA, GRK4, GSE1, GSN, GSPT1, GSTP1, GSTZ1, GTF2F1, GTF2IRD1, GTPBP2, HAGH, HAUS8, HDAC7, HEATR6, HEBP2, HERC5, HES1, HES2, HES4, HHIP, HIVEP2, HMBOX1, HMGXB3, HNRNPH3, HOMER2, HOXB7, HOXC10, HPN, HR, HSD17B4, HSPB1, HSPB8, HUS1, HUWE1, HYCC1, ID1, ID4, IER5L, IFRD2, IFT20, IFT81, IGFBP2, IKBKG, IKZF2, IL17RB, IL6ST, INPP5A, INPP5F, INTS10, INTS9, IPPK, IQCE, ISYNA1, ITGB2, ITGB6, ITPR1, ITSN2, IVL, JAK1, JDP2, JPH2, JUND, KALRN, KANK2, KBTBD4, KBTBD6, KCNK15, KCNK6, KCNQ5, KCTD11, KCTD15, KCTD18, KCTD20, KCTD6, KDM4B, KEAP1, KIF21A, KLF10, KLF6, KLF9, KLHL21, KMT2D, KRT18, KRT4, KRT8, KRT80, LAMA5, LAMB3, LAMC1, LAMTOR2, LARP4, LARS2, LASP1, LATS1, LCN2, LDB1, LDLRAD3, LETM1, LHX4, LITAF, LMBR1, LOX, LOXL4, LPAR1, LPCAT3, LPIN1, LPIN2, LRFN3, LRRC10B, LRRC58, LRRC8B, LRSAM1, LRWD1, LTBP3, LTBR, LUC7L, LYPLAL1, LYRM1, LYSMD1, MACC1, MAD2L1BP, MAF1, MAFA, MALL, MALSU1, MAN2C1, MANEAL, MAP2K7, MAP3K8, MAPK13, MAPK9, MAST2, MAT2A, MAU2, MB, MCAT, MCEE, MCF2L, MCM8, MDM2, ME3, MED13L, MED4, MEF2A, METAP1D, MFGE8, MFSD12, MFSD2A, MGP, MIB2, MID1, MIEN1, MIER1, MIOS, MISP, MLPH, MLXIPL, MNT, MOB1A, MPC1, MPC2, MPHOSPH10, MPST, MRPL24, MRPS26, MSMB, MSMO1, MT2A, MTDH, MTHFD1L, MTMR4, MUC1, MXD3, MXRA5, MYB, MYEOV, MYL6, MYL6B, MYLIP, MYO10, MYO9B, MYOF, NAA15, NAA38, NAALADL2, NAB2, NADSYN1, NAP1L4, NAT14, NBN, NBPF1, NBR1, NCCRP1, NCMAP, NCOA4, NDC1, NDST1, NDUFC1, NDUFV2, NECAB3, NEDD9, NEK6, NFKB1, NFKBIA, NIPAL3, NIT1, NMT1, NNT, NOAZFP, NOC4L, NOMO2, NOP14, NOXA1, NPRL2, NRARP, NRCAM, NRDE2, NRIP1, NRP1, NRP2, NSUN3, NT5C2, NT5DC3, NTHL1, NUAK1, NUBP2, NUCB1, NUDT14, NUMA1, NUTF2, NXNL2, OLFML2A, OLFML3, OPHN1, ORC6, ORMDL3, OTUD1, OVOL2, P4HA2, PA2G4, PABPC1, PALMD, PARP4, PARVA, PBLD, PCBD2, PCDH1, PCM1, PCYT1A, PCYT2, PDCD10, PDCD6IP, PDCL3, PDE6B, PDE7A, PDLIM1, PEMT, PERP, PFDN2, PGAP3, PGPEP1, PGR, PGS1, PHACTR1, PHACTR4, PHF12, PHF13, PHF23, PIGP, PIKFYVE, PIM3, PIP, PISD, PKM, PKP2, PLA2G6, PLAC1, PLAT, PLCB1, PLCE1, PLD1, PLEC, PLEKHA1, PLEKHA2, PLEKHA8, PLEKHG3, PLEKHH1, PLEKHH3, PLEKHJ1, PLS1, PLS3, PLXNB2, PMAIP1, PMEPA1, PMM2, PNKD, PNPLA2, PNRC2, POGK, POLI, POLRMT, POMT2, PORCN, PPL, PPM1M, PPP1R12C, PPP1R13L, PPP2R1A, PPP4C, PPP4R1, PPRC1, PPT1, PRCC, PRDM10, PRDX6, PRKACA, PRKAG2, PRKCD, PRMT2IP, PRPS1, PRR15L, PRSS27, PTGR1, PTK6, PTMA, PTP4A2, PTPN13, PTPRF, PTTG1IP, PUM1, PWWP2B, PXK, PXMP4, QPRT, QSOX1, QSOX2, RAB18, RAB26, RAB40C, RAB5C, RABL6, RAD23B, RAD54L, RALGAPA2, RALGPS2, RALY, RANBP1, RANBP10, RANBP17, RANGAP1, RAP2A, RAPGEF3, RAPGEF5, RARA, RARRES2, RASEF, RAVER1, RBBP7, RBBP8NL, RBL2, RBM6, RBMS3, RCOR3, RDX, REEP4, RERG, RFX2, RGL3, RGS10, RGS4, RHOBTB3, RHOC, RHOD, RHOF, RHOV, RIGI, RIPK4, RND3, RNF144B, RNF19A, RNF223, ROBO1, ROBO3, RPGRIP1L, RPL12, RPL18A, RPL29, RPL8, RPLP2, RPS20, RPS6KL1, RRAS, RTKN, S100A10, S100A11, SACK1B, SAMD9, SCAMP4, SCD, SCNM1, SCNN1A, SCP2, SEC14L1, SEC31A, SEH1L, SEMA3B, SEMA3C, SERBP1, SERPINI1, SERTAD2, SETD2, SETD6, SF3A2, SF3B2, SFN, SFXN2, SGMS2, SH2B3, SH3RF2, SHARPIN, SHC1, SHMT1, SIAH2, SIPA1L3, SIRT5, SKIL, SLC10A3, SLC11A2, SLC17A9, SLC22A5, SLC25A1, SLC25A25, SLC25A30, SLC25A36, SLC25A42, SLC26A1, SLC29A1, SLC33A2, SLC37A3, SLC38A9, SLC39A10, SLC44A1, SLC4A2, SLC4A7, SLC7A1, SLC7A5, SLC7A6, SLC9A8, SLCO4A1, SLFN5, SLPI, SMG7, SMPD3, SNAI1, SNCG, SNX14, SNX19, SNX9, SP1, SPATA2, SPATA2L, SPC24, SPIRE2, SPPL2A, SPRY2, SPSB3, SRCAP, SRD5A3, SRI, SRSF3, SSR3, ST3GAL2, ST6GALNAC2, ST8SIA4, ST8SIA6, STARD8, STAT5B, STAU1, STC2, STK25, STPG1, STRADB, STRBP, STS, STX4, SUGP1, SULT2B1, SUMO3, SUPT3H, SUSD2, SWT1, SYDE2, SYNJ2, SYT12, SYT5, SYT8, TACSTD2, TAGLN2, TANK, TARBP2, TAX1BP1, TBC1D1, TBCA, TBKBP1, TBL1XR1, TBX2, TBX6, TCF7L1, TCFL5, TCIRG1, TDRD5, TEAD2, TECPR1, TES, TFAP2C, TFE3, TFF1, TGFA, THAP8, THBS1, THYN1, TIMCC, TIPARP, TJP1, TJP3, TLE1, TLN2, TMBIM6, TMED4, TMEM11, TMEM120A, TMEM147, TMEM150A, TMEM184A, TMEM186, TMPRSS13, TMPRSS4, TMSB4X, TNC, TNFAIP1, TNFRSF12A, TNFSF15, TNRC18, TNS3, TOMM40, TOR2A, TP53I11, TP53I3, TP53INP2, TPCN1, TPD52L1, TPD52L2, TPM1, TPM3, TPRA1, TRAF7, TRAK2, TRAPPC2L, TRAPPC3, TRIAP1, TRIM14, TRIM38, TRIM47, TRIP10, TRMT1L, TRMT2A, TRMT6, TRPC4AP, TRPM7, TSC2, TSPAN14, TSR3, TSSC4, TST, TTC3, TTC33, TTC39B, TTC39C, TUBA1A, TXNIP, TXNRD1, TYW2, UBE2D1, UBE2I, UBE2O, UBE2R2, UBE3D, UBP1, UBQLN4, UCKL1, ULK4, UNC13D, UNK, UPF1, URB1, USP36, USP40, USP42, USP5, USPL1, UTP3, VEPH1, VIPR1, VPS13D, VPS35, VPS37C, VPS37D, VPS9D1, WDR25, WDR26, WDR59, WDR62, WDR89, WFDC2, WIPI1, WNK1, WWC2, WWP1, XPO7, XYLB, YDJC, YIPF1, YPEL2, YRDC, YY1AP1, ZBTB37, ZBTB40, ZBTB41, ZBTB48, ZBTB7A, ZBTB7B, ZC3H15, ZCCHC7, ZFAND4, ZFAT, ZFP28, ZFYVE28, ZGPAT, ZMAT3, ZMYND11, ZNF133, ZNF140, ZNF146, ZNF22, ZNF276, ZNF281, ZNF3, ZNF302, ZNF335, ZNF341, ZNF346, ZNF44, ZNF485, ZNF513, ZNF552, ZNF567, ZNF579, ZNF583, ZNF592, ZNF598, ZNF599, ZNF621, ZNF629, ZNF641, ZNF644, ZNF669, ZNF786, ZNF787, ZNF823, ZNG1A, ZNG1B, ZNG1E, ZNRF1, ZSCAN22, ZSCAN31, ZSWIM6
